Source: Rummagene, which extracts columns of genes from supplementary tables. Genes are given as human symbols even where the study used another organism, and not in the table's order.

Genes (12): C9, TBL1XR1, C3, SUPT20H, C2, C12orf57, C6, C7, PLAC8, BBS9, C5, C4A
Column: 1471-2105-7-520.nxml--Feature_1
Caption: is simply the sum of the weights of the nucleotides of the siRNA. Table **3**  Weights of the linear model trained on the sparse-21 representationC1C2C3C4C5C6C7C8C9C10C11C12C13C14C15C16C17C18C19C20C21

Paper: PMC1698581
